Paper: PMC11464972
Gene lists read by software from the paper's tables and supplementary files (Rummagene). Names were converted to human gene symbols, whatever the organism studied; row order is not kept.

Column: 12672_2024_1421_MOESM1_ESM.xlsx-coef-gene
Genes (17): ANKRD53, ORC1, MEIS2, MAPK3, INHBA, CDC25C, TPD52L1, EDN3, NPM2, CCNF, FZD3, KIFC1, BIRC5, CDKN2A, EME1, CCNJL, PSRC1
